Paper: PMC12077893
Gene lists read by software from the paper's tables and supplementary files (Rummagene). Names were converted to human gene symbols, whatever the organism studied; row order is not kept.

Column: jci-135-186633-s020.pdf-2-DMPK
Genes (28): PRKG2, ROCK1, PRKCA, ROCK2, RPS6KA6, CDC42BPA, RPS6KB2, SGK1, MAST3, SGK2, RPS6KA4, PRKX, RPS6KA1, LATS1, PRKG1, SGK3, GRK6, LATS2, RPS6KA3, GRK2, PRKCG, GRK5, RPS6KA5, GRK3, GRK1, GRK7, RPS6KA2, MASTL
